Paper: PMC6443946
Source: Rummagene, which extracts columns of genes from supplementary tables. Genes are given as human symbols even where the study used another organism, and not in the table's order.

Column: bsr-39-bsr20190083.nxml--Gene_name
Caption: proteins encoded by FN1 and CXCL12 genes was obtained from UniProt and summarized in **Table 1**  Summary of the main functional regions of proteins encoded by key genesFN1SDC4NMULPAR5BCL2CXCL12
Genes (6): SDC4 NMU LPAR5 FN1 BCL2 CXCL12

Column: bsr20190083_Supp1.xlsx-Common_DEGs-Unnamed_1
Genes (499): SERPINA1 NRCAM TBC1D4 TBX22 CDH6 CCL13 MAMDC2 IP6K3 TREM1 ALOX5 DPP4 TESC GSTM3 SETBP1 PRDM16 SORBS2 VCAN FGFR2 STARD13 TIAM1 SERINC2 COL13A1 TYMS AOX1 ADAMTS5 TFF3 ZFPM2 PLXNC1 HRH1 IFTAP FABP4 THRSP FHDC1 MDH1B WFS1 FOXP2 ARHGEF28 CTSS NMNAT3 RAB27A TPO SLIT1 COL11A1 GLDN CDKN1A CD109 ZNF658 IL17RD SYTL1 ACACB PLSCR4 FRMD3 CORO2A LRP1B KCNJ2 LONRF2 SLC1A1 NRP2 CHPT1 SLC4A4 LPAR5 CD55 RMI2 CWH43 PEG3 CHI3L1 TFCP2L1 FCGBP FHL1 PRSS23 TMEM267 C19orf33 STK32A HEY2 SHANK2 CENPU RXRG IQGAP2 LRATD1 PRKCQ CD36 PTPRE SGPP2 PID1 AHNAK2 RGS8 CTSH MUC1 ANO5 LGALS3 IRS4 CDH3 SLC25A33 FN1 CAVIN2 TNFSF15 RGS16 RPS6KA6 NPC2 FREM2 TIAM2 SERTM1 GLT1D1 TGFA TFPI SCEL RYR2 DNALI1 AVPR1A CTSC CRYAB NOX4 ALDH1A3 TMC6 CITED1 DACT1 BEX1 LYVE1 ADGRV1 COMP CST6 DEPDC1B DIO2 DCN SORD ID4 FBXO15 LCN2 DDB2 PNP RNF150 TRIM14 PELI1 KISS1R PDZK1IP1 SYTL5 TNS3 MT1M IGF2BP2 TNFRSF10C GDF10 DEPTOR PPARGC1A SLC26A4 CSGALNACT1 HLF ICAM4 EPHB1 NEGR1 FAXDC2 CHST2 ABCC3 KY HDAC9 SPINT1 NGEF BASP1 NUDT16 C1orf116 CDON SLITRK5 TXNL1 C8orf88 CXCL14 AKAP12 ABI3BP SLC34A2 SLC27A6 GLT8D2 IRS1 SPX ANKRD18A GNA14 APOC1 EPC1 ESRRG CPNE4 CAMK2N1 CYP26B1 TNFRSF12A PROS1 NOD1 SLPI BID TMEM139 LINGO2 MDK UPP1 MAMLD1 ADAM22 IMPA2 RAP1GAP PRKX ADM TMEM163 TUSC3 FLRT3 CTH LIPH SLC25A29 TPPP NCAM1 MTUS1 CDH16 LRRK2 SFN MARCO FOXQ1 CRABP1 SMAD9 AGTR1 PKHD1L1 PAPSS2 VLDLR PRAG1 EPPK1 UGT8 LRRC2 ADAMTS9 COL23A1 PLA2R1 MOB3B CCDC85A TDRD9 PLEKHH1 KCNN4 SMIM10L2A GPR83 CCND2 SLC26A7 MEOX2 LRP4 SPOCK1 CCND1 DUSP4 TMEM100 PKNOX2 APOE ZMAT3 OCA2 ECM1 SEL1L3 FAM167A DPY19L2 BMP8A SCG5 CCL21 ARHGAP36 MRC2 MPZL2 RUNX2 ARMCX3 MMP16 SLC25A15 MRO UBE2QL1 LAMB3 IER5L SAMD4A UNC5CL MTARC2 LIFR TCF7L1 CDH2 PDLIM3 CXCL2 ULBP2 ATP2C2 MXRA8 PDLIM4 KATNAL2 FMOD DTX4 CUX2 SFTPB LMOD1 TUB TNFRSF11B IGSF1 KRT19 NT5E PLAU EFEMP1 SUCNR1 MAFB BCAT1 TLE1 SCD WWOX CFD FRAS1 DUSP6 RPS6KA5 SRPX LAYN PDZRN4 SGCD PHLDA2 GABRB2 CCDC146 PSD3 CFAP43 MACC1 IPCEF1 ALOX15B RHOBTB3 TCEAL2 KCNQ3 PLCH1 PROM1 FAM3B ANK2 PLAUR AIF1L ELAPOR1 CYP1B1 GHR NHSL2 CECR2 YME1L1 PPM1L TLE4 LAMP5 DLG2 SHROOM4 TENM1 CPAP IL1RAP MLF1 GJB6 S100A2 GLDC DYNLRB2 ELMO1 COL10A1 QPCT NUPR1 MMP7 EPS8 HGD GLRB DIS3L2 ALDH1A1 HMGA2 S100A11 CFI ARHGAP20 SYNE1 RASSF9 BCL2 ADTRP EMILIN2 NUP62CL MT1F NMU SMOC2 CDC42EP3 INHBA GGCT PRDM1 TACSTD2 DIRAS2 GDF15 HLA-DQB2 DUSP5 ASXL3 GPM6A WSCD2 RASSF6 PLA2G7 GABBR2 ANKRD37 NELL2 SDC4 ITPR1 SPOCK2 EDIL3 INHBB WDR72 KLK7 DCSTAMP ERBB3 LRIG1 CLCNKB GALE KCNIP4 DIO1 ZCCHC12 FRMD5 PLAG1 HPN PRR15L ETV5 MPPED2 STXBP5L TMCC3 PWWP3B LEMD1 PCSK2 CLDN10 C16orf89 HBB TIPARP ABTB3 GATM COL8A2 FAS PFKFB2 AGPAT4 TOP6BL IL1RN FAM20A TMT1B WASF3 ITGA2 ICAM1 ASPNAT EVA1A STAT1 CKS2 MET TMPRSS4 ADH1B TGFBR1 GOLT1A ARHGAP6 PBX4 COL1A1 ARHGAP24 CEACAM6 TCIM PAK3 RUNX1T1 AGR2 MT1G TMEM171 LPL ADGRA3 CNTN3 CXCL12 TNIK SPTBN1 GAS1 MMRN1 FAXC RYR1 SELENBP1 SPINK2 CCL18 AMIGO2 IFT70A TIMP1 PDE5A IGFBPL1 OTOS CLDN1 CITED2 TNFRSF21 GPC3 LRP2 DGKI DPP6 SPATA18 ENTPD1 COL8A1 GALNT7 NFE2L3 TSPAN5 KIT SHC3 TPD52L1 ANGPTL1 DPT CCL28 LAMC2 OGDHL NICOL1 STING1 AQP4 PRTG SCN4B KLHDC8A CA4 DIRAS3 CLMN EPHA3 HKDC1 TMEM178A STMN2 NAB2 ST6GALNAC5 KLK10 MACROD2 ZMAT4 GJB3 PRR15 SCUBE3 ST8SIA4 CDKN2B
